Paper: PMC5125005 (part 1 of 2)
Source: Rummagene, which extracts columns of genes from supplementary tables. Genes are given as human symbols even where the study used another organism, and not in the table's order.

Column: srep37099.nxml--Gene_symbol
Caption: using EnrichR tool. In the analysis “blood coagulation (GO:0007596)” with overlap (45/472) was observed. **Table 4**  Top coagulation related genes across the different datasets of meta-analysisSELPLGCPB2F2RPROS1ITGB2PRKCHRAC1PDPK1GNAI2KDM1A
Genes (20): AHSP, SLC7A6, CCNL2, ZFP36L2, GOLGA8B, ATOX1, LUC7L, HPSE, XK, RAB5C, GSTO1, CD6, DGKA, NLRP1, MT1X, RBM22, FKBP1B, CREG1, PNP, PROS1

Column: srep37099.nxml--Gene
Genes (10): PDPK1, CPB2, PRKCH, KDM1A, PROS1, GNAI2, ITGB2, F2R, SELPLG, RAC1

Column: srep37099-s2.xls-over_and_under_expd_genes-Unnamed_2
Caption: Supplementary Sheet
Genes (669): NUP210, RALGAPB, NPFF, NCAPD2, ATN1, PABPN1, CLN3, SLC4A1AP, FAM50B, SNX1, ZFP36L2, CHN2, RFXAP, ADA2, RBM10, DCAF15, ITGA5, SCARB1, SESN1, VPS13D, CHTOP, LRCH3, MATN2, MYO9B, PIAS4, PMCH, ZXDC, LTBP4, SPPL2B, MKRN2, SNRNP200, EDEM1, RBM4B, PPP5C, IL2RB, SPN, PAGR1, CHST4, PROSER1, HPX, TELO2, ENGASE, SWAP70, CNTRL, HNRNPDL, RING1, HMCES, PACC1, RPS4Y1, CTSZ, ZMYM4, SPOCK2, CD5, TFG, R3HDM1, CCNG2, ALDH18A1, EFCAB14, MAT2A, ATRN, SERPINH1, EIF2B5, WDR19, HCFC1, WRAP53, GTPBP3, P2RY4, RAB3GAP1, KLHL22, MED23, EVL, SRSF5, FTSJ3, PNRC1, HNRNPD, ALDH1A1, VRK3, LMNB2, SETD4, PTH1R, RCC1L, TSPAN14, GRAMD4, TUT4, RBM6, CR2, NELL2, DAZAP2, SPINK5, NIPSNAP1, NXF1, ZNF266, PIK3C2B, MAPRE2, DPYSL4, CORO1A, ANXA6, ZBED2, SNRNP70, E4F1, PRKAB1, ISYNA1, SORL1, IRF3, REV1, LAMC3, ZC3H4, CROCC, MRNIP, KNTC1, ATF7, CYTH1, SCAP, DIP2A, NLRP1, IRF8, SCMH1, ITPR3, MAB21L2, TGIF1, ABCA5, ICAM3, CSTF2T, THSD1, THOC1, GGA3, ACR, LSG1, SMARCC2, MCC, FUBP1, SH3TC1, BCL9, DET1, DROSHA, ZFY, SEC31B, PLXNB2, ADARB2, PAEP, INTS9, ZNF611, DGLUCY, AKT2, MAN1C1, MCM3AP, DNAH6, PHACTR4, PRKRIP1, COL5A1, PRPF6, HARS2, SELPLG, MAP7, P3H1, TENT4A, ZNF638, RBM22, CCNL1, ANKRD10, CSNK1E, PRR14, EZR, LUC7L2, TNFRSF1B, FFAR2, FCGRT, CDK5RAP3, ZC3H7B, CEP70, DYNC2I1, OGT, SPON1, SETD2, EXOSC10, VAV1, MBL2, INSIG2, C2orf42, PRM1, SGSM2, FCMR, STK38, GTF3C1, RAB11FIP3, SIN3B, RAB5C, PRKCH, SLC35E3, FAM193B, ACD, MAPKBP1, FNBP4, CD27, KCNMB4, PRDM2, PDPK1, PPP1R13B, GOT2, DNMT3A, UBE4B, TXNIP, CD4, SNW1, DDX5, ERBB2, ATPAF2, MCCC1, NIPBL, ARID1A, MSL2, PIM2, LSP1, ARHGEF3, CYFIP2, IL2RG, PARP4, PDPR, GPRASP1, KAT2A, PDE12, SLC19A3, RAC1, PRPF31, TSC1, CD46, TSC22D3, ZNF460, EPHB6, ARHGAP17, CEP85, C2CD5, ZNF419, POU3F3, WDR6, CRIP2, GOT1, ABHD6, LPIN1, CCR3, SRP54, CEP192, B3GALT5, CDKN1B, PPP4R3A, ZNF589, RASSF2, SRRM2, WWP2, ZNF41, IL9R, ASXL1, MFSD6, C2CD2, NDUFA10, SOX4, POU5F1B, ARHGEF9, KCNIP1, MYC, RETSAT, ZNF236, ZNRF4, NFYA, USP10, GCDH, G6PC1, ACRV1, DUSP6, SYNGR2, GATM, METTL3, OS9, PLK3, LGALS9, PLAT, STAT6, ARHGAP25, RAB5A, MACF1, EEF1AKMT2, CCL19, AKTIP, GZMM, ACIN1, NIPAL2, GNAI2, CAVIN2, ARHGEF5, SRPK2, EIF3L, ADCY10, PTGER4, MON2, GPSM3, HNRNPA0, IFT122, KIR3DS1, PYGM, CPB2, S100PBP, IKBKE, OCM2, UCKL1, SSRP1, BLTP1, MCM3, CBLL1, RAB11B, PSKH1, CLIP3, PER2, ITSN2, AKAP17A, FAM120A, MTA1, AMT, IRF4, VIM, PHF20, ZNF304, LPIN2, MEX3D, TKT, CAPN3, CIRBP, TRAF5, SPG7, SUGP1, INPP5E, PNISR, ZNF550, TULP4, KDM5D, ARHGDIB, EPN2, VPS35L, GMPPB, UTY, TFF1, CFAP44, GTF2H4, DHTKD1, CALB2, CACNG1, MAN2B2, RBBP4, NR2C1, VPS35, CLPTM1, THRAP3, FBXO38, TLE1, H1-10, ADD1, ENOSF1, STARD3, TOB1, NFRKB, KDSR, MAT2B, ORC2, ENG, SON, GOLGA3, IQGAP1, ACOX3, POGZ, EWSR1, UBR5, XPC, SLC7A6, NUDCD3, VPS13B, GARRE1, MROH7, PRDX3, CAMK2G, TXLNA, SNRK, MOGS, ANKRD17, CHD4, ACTL7A, TRIO, ZNF532, PCGF3, ALDH2, DCHS2, SPRR1B, BBS1, KLF2, RRP1B, ERMP1, CSAD, KRTAP4-7, FUS, RPA1, DIAPH3, YLPM1, SEC31A, OGA, WDR37, HNRNPA1, UBE2I, NCAM2, ARHGAP32, HNRNPM, ITGA6, CD14, CD53, NPTXR, FBP1, INCENP, MYO15B, PARP1, COBLL1, ACO1, TSPYL5, KCNC1, PPIP5K1, CCNO, MAP3K3, DBP, CTCF, MCCC2, CNTN1, BRD8, KDM4A, NUMA1, CFP, OXA1L, ST6GAL1, CLK2, NAT10, ENTR1, ITPKB, STT3A, GDF3, EHMT1, DELE1, IKBKB, TBX21, ATG2B, SLF2, BLMH, SMG6, CXCR4, CD3E, NFE2L1, ZW10, ACKR3, EEF2, ZNF609, PTPRM, RIPOR2, CBX1, MPI, CCR7, MEST, HMGN2, PICALM, LATS1, IL16, ITGB2, CBFA2T2, POU2AF1, MGA, FRMPD1, CD300C, PATZ1, STK25, UTRN, ZNF692, GLS, FCHO1, ARHGEF28, PMS1, ATM, REXO4, ATP10A, TNFAIP2, VAMP1, RBM5, PRKCB, ALDH3B2, PSTPIP1, LRIG2, MED22, UVRAG, IL13RA2, ATF7IP2, JHY, RPGR, SYNRG, NEK3, NUP205, NSUN5, ZCCHC8, CNTNAP1, MLANA, PCNT, PRKDC, TTC28, ILF3, HCK, VPS37A, HOXB2, MAP3K1, TRAK1, GOLGA8B, GPATCH8, ASH1L, SASH3, VTN, CHRNA6, ZIM2, MB, KDM2A, CDK10, ZNF512B, LARP4B, RBM26, USP11, CHKB, TPH1, TNFRSF25, EEF2KMT, PBXIP1, PRKAG2, DNASE2B, SMR3B, ATXN2, GPX5, LAIR1, ZNF217, ZNF74, GABRA4, CTC1, CBY1, ING1, BCO1, ECHDC2, CS, PDE4B, EIF4ENIF1, NUP50, DGKE, TSPAN4, MYOC, GOLGA8A, RASSF9, GSPT2, KLF4, CAPN10, RBM15B, LTB, IKZF1, CD93, DHX16, AP2A2, KIF13B, CLDN15, EIF4A3, CLINT1, INPP5B, PTCH2, STAT5A, MTMR9, SMARCA2, CLK3, MED14, SUN2, METTL17, ANK3, CD7, KATNIP, MORC2, SCN2A, RESF1, TCEA2, ABHD8, PRAMEF10, USP34, KLHL3, PUM1, NBEA, MCPH1, LARP1, MAGEF1, RAD52, PILRB, PDAP1, EP400, RFX1, JUP, USP9Y, WDR11, PRDM12, ARHGAP4, AP1G2, TOX, SGSM3, VPS13C, DNAAF5, NOS3, SDHA, NUCLEOLIN, ZNF318, TRMT2A, PIK3R5, LILRA6, ZNF747, CD6, CPAP, DHX38, ABCC1, BTG1, CPSF1, SETX, BRD3, BICDL1, FCN3, CBX8, DMTF1, STMN4, DDX3Y, SYMPK, HNRNPUL2, DGKA, GRP, JMJD1C, CREBZF, ELMO3, CENPC, INPP1, KDM1A, ZNF814, TACC3, PAPOLB, CXXC1, FOXO1, ARMCX2, NUP133, TRAPPC12, ALDH3A2, MAP1LC3B, FOS, TAF1C, MBD2, NFYC, INPP5D, LUC7L, SCAMP2, CCNL2, LIMD2, USPL1, SLC25A22, ADNP, ADGRG1, ADGRA3, TIAM1, MEN1, U2AF1, HNRNPK, DDX51, SULT1A2, GAA, UPF2

Column: srep37099-s2.xls-over_and_under_expd_genes-Unnamed_7
Caption: Supplementary Sheet
Genes (449): CMA1, KIF14, H1-6, PLA1A, SHOX2, POLR2J, DESI1, DNAJC6, HYAL3, GSTO1, SRRD, GGH, ABCG2, EIF2AK1, UQCR10, TRAK2, DGCR6L, SUPT4H1, F8, DPM2, TFRC, CCDC68, TPGS2, NDUFAF3, SLITRK5, LGALS3, TNFAIP6, YOD1, BAG1, RBM38, RHCE, RHD, WNK1, SMARCD3, CLEC1B, MPP1, GATA1, ENDOD1, ABCC4, RNF187, RAP2A, PDZK1IP1, TFPT, ZNF688, CSF2, DERL2, TIMM10, SAP30L, CSTB, PIP4K2A, POLD4, PEX19, MMP1, PROS1, OLAH, CA1, APOBEC3A, IFIT1, KANK2, SORBS2, NDUFA2, TNFSF14, TBC1D22B, LHFPL6, ZNF484, ISCA1, TMCC2, RPIA, SDHAF3, PFDN1, TRIM58, LDAF1, MRC1, LSM1, PLGRKT, PSMF1, RTF2, ELL2, TCEAL2, S100P, GUK1, SCO2, MYT1, TMEM158, MT1X, NTAN1, PCDHB11, PPBP, RETREG2, LAMTOR5, LGALS2, SPTSSA, STOM, TTK, FAH, RAB38, SERF2, GGCX, SIAH2, IFNAR2, HERC6, ME1, XK, TNIP2, IL18RAP, NOVA2, CDR2L, NUSAP1, ADAP2, SLC3A1, H2BC11, PRRG4, SEMA5A, CCL8, DNM3, NEDD4L, GNGT1, MITF, CDK1, NDUFB4, EXOSC4, PRR16, FLVCR2, ETV1, GJA4, CXCL10, CRYBA4, HSD3B1, NABP2, PDE2A, COX6A1, KCMF1, IFT54, RYBP, TNS1, MOCOS, POP7, EXD3, CLTB, COLEC10, LRP12, RAD23A, SNX7, PSMD4, PRUNE2, HBE1, GID4, FECH, DTYMK, ZDHHC3, B3GALT1, BCL2L13, ZP2, RAP1GAP, PLPP3, AK1, SLC6A5, PDGFRA, RHAG, MTHFD2, FN1, COX17, LCN2, TUBB2A, PSME2, SLC22A6, CDKL1, CENPN, SEMA3C, MYL5, DEFB1, RMC1, CLIC2, ATP1B1, PLEKHB2, HPS1, OSBP2, RIOK3, ICAM4, POMP, PF4V1, SLC22A7, HTR7, KCNK12, FAAP24, SCNM1, PLA2G15, ZNF222, WWC2, GLA, SPC25, PPP1R3C, PLA2G12A, CDKN2A, CKLF, DPM3, MT1H, ROM1, SLC17A5, BBOF1, POLR2L, NME4, HOMER1, METTL22, AURKAIP1, TPST2, TUBA8, RAB5IF, SAP30, PSMD9, KRT1, HACD1, SLC7A11, TBC1D8B, FRMD4A, PDGFA, TMEM45A, H2BC3, SORBS1, RANBP17, CLDN16, GPX4, CENPM, PLEK2, FUT9, SDF2, DCTPP1, ISCU, STARD13, MARCO, CYB5R1, DENND1A, TPBG, MSRB2, DVL1, WDR45, ACOT13, PCTP, HTATIP2, HBD, CTSV, C9orf40, GMPR, DSPP, MEA1, CCDC28B, NGB, PLAAT1, METRN, PCOLCE2, L2HGDH, BMP2K, KL, F2R, MTHFD2L, BUD31, ACTL7B, PMPCB, CDC34, ZNF35, LHFPL2, SLC50A1, ELOVL6, PTS, APOL6, MAD2L1BP, MT2A, MPC2, ZSCAN31, GPR37, DEPDC1, RAB13, CDC27, KRT15, NUDT1, CENPU, DNAJB2, EIF4E2, PCK2, CHI3L2, VTI1B, BBOX1, OAZ3, MXRA7, CCR10, DNASE1L1, PNP, ATP6V1F, PSMB5, ABCB6, KLF1, UPP1, INHBE, TK1, TMEM100, HDGF, TPM1, CHMP6, ZFP37, POLR2F, CDKN2C, RAB32, IFI44L, FLRT3, NDUFC2, RAG2, CHRD, NLGN4Y, TENT5C, FADD, TESC, GMNN, CFH, FKBP1B, GYPA, DEF8, RNF2, MT1F, HBQ1, AK4, RAB33A, RAMP1, HMMR, AUNIP, SLC14A1, AADAC, STOML1, APOBEC3F, ANGPTL3, PRSS50, SF3B5, BORCS8, ANK1, RS1, LRPAP1, SNX3, MACIR, CMC2, PARP11, ATOX1, BAK1, MKRN1, TXNL4A, COA4, ATP6V0E1, HPSE, GNA12, RND3, C1orf116, ZNF668, TRAPPC3, GSPT1, MT1HL1, GLRX5, UBE2E3, CTSB, SLC66A2, CRISP3, ZSCAN2, RGS10, HTRA1, MANF, COL16A1, CETP, GPX1, REG1B, C9orf78, CST7, P3H4, USP12, MROH9, ATP5MF, TXNL4B, MCTS1, GYPE, HP, IL36G, CRISP2, ARHGEF12, CA3, LEPR, LY6G6D, ERMAP, GBP1, LST1, MCUR1, KRT6A, LRRC8B, TLE6, SLC4A1, ISG15, NECAB3, TMOD1, CYB5A, EXT1, ANKRD55, CHPT1, FTH1, BPGM, PSMC3IP, AHSP, VPS4A, MAOA, DYNLT1, TRAPPC2L, PCYT1B, CARHSP1, BLVRB, SOX3, MLF1, CYP2W1, PPIC, COX5B, RAPGEF4, BAMBI, TUBAL3, TTC39A, AP3S2, RNF11, AQP4, NUDT4, RSAD2, JAG1, ZNF410, TBPL1, ROGDI, CREG1, HBEGF, RGS16, BEX3, MT1E, SSX2IP, PTK6, TUBB6, ALAS2, ADAMTS5, SFT2D2, GATA4, FAM13C, MXI1, SURF1, TRPC6, PCSK1N, PAPSS2, AEN, HAND2, PGBD5, TWF1, PCDHB3

Column: srep37099-s2.xls-Fold_changes-NAME
Caption: Supplementary Sheet
Genes (1118): PRUNE2, AHSP, ILF3, FAH, SLC3A1, EIF4A3, TRPC6, TWF1, DNM3, DPM3, HPS1, SLF2, LRIG2, SON, CNTRL, SLC22A7, CD7, HOMER1, PSKH1, LTBP4, EVL, ISCU, LRPAP1, NPFF, CXXC1, DHTKD1, TFF1, CSF2, ZMYM4, EXOSC10, NUDCD3, NUDT1, IKBKE, G6PC1, RAD23A, POP7, FRMPD1, CDKL1, IL36G, UPF2, SLC25A22, CKLF, FAM120A, CR2, SAP30, ATOX1, ALAS2, UTRN, SETD4, MAP7, DENND1A, AMT, ZSCAN31, SELPLG, USP9Y, ZNF35, METTL22, TXLNA, BLMH, ACKR3, EEF2, H2BC11, DGKE, GOLGA3, ALDH1A1, HMGN2, FUT9, DNAAF5, PGBD5, TOX, RAB32, CHTOP, SSRP1, VPS4A, GATA1, DYNC2I1, POLR2L, GPX1, CMC2, GZMM, ATXN2, CHMP6, P3H4, MRC1, KLF4, MBD2, GLS, BAG1, AP3S2, APOBEC3F, PDGFRA, MT1H, NGB, LARP4B, CCR3, HOXB2, IL13RA2, ADAMTS5, TMEM45A, NFE2L1, TRAK2, FAAP24, GPATCH8, MCCC2, HNRNPD, ALDH18A1, ATG2B, DEPDC1, AP1G2, RBM10, PSMB5, INPP1, MLF1, NELL2, DDX51, PACC1, ZFP37, MYO9B, CCNO, PIK3R5, THRAP3, PROS1, POLR2F, PSTPIP1, MT1E, TBC1D22B, KATNIP, TBPL1, PHACTR4, SULT1A2, GNA12, METTL3, ENTR1, SRSF5, RETREG2, AP2A2, HMMR, TSC1, AUNIP, BCL9, MED22, METTL17, SCN2A, GSPT2, CREG1, ZW10, FOS, KCNIP1, TBC1D8B, MAN1C1, L2HGDH, H2BC3, ABCC4, PAEP, SRPK2, MRNIP, BBOF1, DIAPH3, ICAM3, NCAM2, LAMTOR5, AEN, TXNIP, GMPPB, ARHGEF3, CD46, DNAJC6, RGS16, EP400, CREBZF, USP34, CDK1, PLA2G12A, ASXL1, CFH, MANF, PMPCB, CCNL2, TSC22D3, PAPOLB, PSMC3IP, MACIR, SPOCK2, SORL1, KDM2A, VPS37A, LY6G6D, OSBP2, SNRK, CARHSP1, TMCC2, PPIC, LGALS9, MOCOS, H1-6, ALDH3A2, RAP1GAP, OCM2, CHRD, KDSR, RAB5A, ROM1, MAP1LC3B, LUC7L, RBM26, C9orf78, CCDC28B, DTYMK, GOLGA8A, UQCR10, P2RY4, MCM3, TUBB2A, ADNP, BLTP1, ENOSF1, CNTN1, HP, HSD3B1, ACIN1, ANKRD10, PPP5C, EFCAB14, FKBP1B, GAA, SNRNP70, ATP6V1F, TACC3, PLK3, CLDN16, UBE2E3, MXI1, CPB2, RASSF9, OXA1L, ATP10A, CHI3L2, ACTL7A, ABCB6, EDEM1, LPIN2, KIR3DS1, MTHFD2L, ENG, GLRX5, CEP85, REV1, SGSM3, CBFA2T2, LAMC3, PRKCH, MAB21L2, RAD52, ARHGDIB, KRTAP4-7, PIAS4, ATRN, POMP, CCL8, ZNF512B, GPX5, DSPP, CROCC, IFT122, PARP4, TXNL4A, NCAPD2, CSTF2T, RMC1, LIMD2, UPP1, ASH1L, DYNLT1, PRM1, DIP2A, TNFAIP2, RNF11, SSX2IP, PCNT, SLC4A1AP, C2CD2, KIF13B, WWP2, STARD3, NXF1, ATP6V0E1, ATF7IP2, NBEA, HBD, CD53, CBX8, GATM, PDGFA, SLC4A1, HNRNPK, CLDN15, PRDM2, HMCES, MYL5, CCDC68, KDM1A, C2CD5, WDR37, NR2C1, ZNF550, UBE2I, BAMBI, PCDHB3, DPYSL4, TNIP2, PNRC1, NAT10, ZNF638, EEF2KMT, PTK6, PLXNB2, SMARCC2, LGALS3, ZNF484, SPC25, ZNF532, HDGF, ZNF668, TRAPPC3, SOX3, GPR37, TBX21, CEP192, RAPGEF4, UTY, PEX19, SNX1, KDM5D, C1orf116, ZXDC, PLA1A, CHN2, POU2AF1, WNK1, PAGR1, CYB5A, SCAMP2, CNTNAP1, CCL19, SHOX2, THSD1, MAGEF1, CST7, CEP70, ANKRD55, CCNL1, OGA, EIF4ENIF1, CDR2L, PLAAT1, USPL1, TNFRSF1B, INTS9, SH3TC1, LCN2, HNRNPM, GOT1, ICAM4, CHKB, BBS1, CLTB, LRP12, RPIA, GSPT1, BAK1, FAM13C, RBM4B, ELL2, CS, LST1, TUBB6, BBOX1, ZNF692, ZNF266, MEX3D, TIAM1, RHD, POU3F3, HARS2, SPPL2B, TFRC, NFRKB, MCM3AP, KRT15, BEX3, MKRN1, BUD31, EHMT1, MARCO, PPBP, PLEK2, CD3E, OLAH, PDPR, TMEM158, FUBP1, LGALS2, MAP3K3, JHY, GTPBP3, CCNG2, MEA1, CTC1, VPS13B, SPON1, TENT4A, DGKA, PFDN1, DNAH6, SIN3B, LAIR1, SEC31A, RFX1, ALDH2, ISG15, GID4, ARHGAP17, CENPM, GOLGA8B, INHBE, MTMR9, GNAI2, ZNF410, HAND2, ITGA6, ZNF688, IFNAR2, CLINT1, ACRV1, FUS, SDF2, ADD1, XK, SNX3, CDK10, SLC35E3, DCTPP1, ME1, GGCX, LRCH3, PIM2, PICALM, ST6GAL1, KAT2A, SPG7, PCOLCE2, COBLL1, RIOK3, WDR11, PARP11, ZNF304, PLGRKT, TGIF1, NDUFA10, WDR45, RANBP17, TRIO, PRAMEF10, ITPR3, STOM, LPIN1, RAB11B, CDKN1B, SUGP1, ACO1, SNRNP200, SLC14A1, NTAN1, CENPC, PNISR, FCGRT, CDC27, HYAL3, CLK2, ATPAF2, MTA1, PTPRM, HTATIP2, HNRNPA1, SYNGR2, MPC2, CTCF, PDE4B, LMNB2, CLN3, TELO2, E4F1, JAG1, ZCCHC8, GARRE1, PRSS50, MAT2B, HCFC1, CRISP2, LUC7L2, CETP, RAB33A, SLC7A11, ADAP2, GMPR, PTGER4, CMA1, CAPN10, CCR10, AKT2, PMCH, CLIP3, TK1, SCARB1, ADCY10, IKZF1, PILRB, VIM, EZR, PRPF31, CDK5RAP3, ARHGEF9, ZNF609, RFXAP, RAB13, RBBP4, ERMAP, FBXO38, RPA1, MORC2, SLC7A6, SYMPK, DHX38, USP12, DBP, ACOT13, KLHL3, ZNF747, MITF, AURKAIP1, ITSN2, TNFAIP6, INSIG2, DAZAP2, CXCR4, STK25, KLF2, CD14, SERF2, MAPKBP1, ATN1, IL18RAP, TRAF5, EIF4E2, CBLL1, MT2A, IFIT1, DHX16, TRAPPC2L, TCEA2, SLC66A2, CD4, RS1, UBR5, YLPM1, PLA2G15, CA1, MON2, ZNRF4, GABRA4, PLEKHB2, APOBEC3A, COX17, IRF3, KCMF1, DNAJB2, GNGT1, NDUFC2, FTH1, MT1F, HBE1, CFP, NIPSNAP1, PATZ1, RGS10, RBM22, POU5F1B, STT3A, ATM, GTF2H4, INCENP, MACF1, INPP5E, GUK1, TFPT, RNF2, RAMP1, CFAP44, RPS4Y1, RHCE, HNRNPUL2, ANKRD17, ITGA5, UCKL1, PAPSS2, PCGF3, MOGS, C2orf42, HNRNPA0, MCC, FAM193B, F8, SPRR1B, U2AF1, P3H1, ALDH3B2, VAMP1, TPM1, S100P, STMN4, ZNF74, ORC2, IKBKB, DPM2, RIPOR2, TTC28, ELOVL6, MEN1, USP11, ARID1A, PSMD4, RND3, ZNF460, RHAG, EEF1AKMT2, BORCS8, IL2RB, TUT4, TSPYL5, CACNG1, WWC2, LHFPL2, ARHGAP32, SMARCA2, MAPRE2, ISYNA1, MSL2, MPP1, TUBA8, WDR6, HERC6, TKT, METRN, TRAK1, ARMCX2, STK38, FN1, BPGM, KCNC1, ZNF589, MAN2B2, CTSV, STAT5A, DDX3Y, PTS, COA4, ITGB2, GRAMD4, AK1, TXNL4B, GSTO1, STARD13, RTF2, RAB11FIP3, PCSK1N, ADA2, CD5, GJA4, MCTS1, NUMA1, ABCC1, SETD2, MCPH1, COX6A1, CRIP2, SMARCD3, PDE2A, PNP, BRD8, ZC3H4, AKAP17A, ZC3H7B, CBX1, MFSD6, LATS1, RALGAPB, CYTH1, PPP1R13B, PHF20, PROSER1, DCHS2, DNASE2B, DUSP6, SMR3B, SLC22A6, NPTXR, H1-10, SUN2, VTN, SGSM2, MKRN2, CDC34, CDKN2C, CDKN2A, GDF3, PIP4K2A, CYFIP2, MSRB2, LRRC8B, MYC, LEPR, VAV1, BTG1, NDUFAF3, LHFPL6, OGT, NIPBL, MTHFD2, PDAP1, PYGM, CD300C, DEFB1, ECHDC2, RCC1L, LDAF1, PBXIP1, ERBB2, DDX5, SOX4, EXT1, GATA4, PSME2, THOC1, MAOA, NUP133, ZNF217, TTK, TPBG, CAVIN2, DCAF15, RYBP, B3GALT5, TFG, R3HDM1, MYO15B, SASH3, PCYT1B, KDM4A, NFYC, ZNF814, ANGPTL3, CENPU, MMP1, CPAP, KCNMB4, SLC6A5, CHST4, MPI, RAC1, CSTB, CSAD, RAP2A, TULP4, PDE12, CENPN, PPIP5K1, BRD3, RAB5C, ISCA1, SNW1, DVL1, TRMT2A, CTSB, CLIC2, FAM50B, KL, MB, ENGASE, ZBED2, GPSM3, TTC39A, STOML1, PDZK1IP1, MGA, MAD2L1BP, CHPT1, CALB2, NUCLEOLIN, ZSCAN2, ZNF419, SETX, NEDD4L, NME4, MT1X, ABCA5, MED23, KLF1, TRIM58, PPP4R3A, PF4V1, DNMT3A, HACD1, RESF1, BICDL1, NUSAP1, UVRAG, TLE1, ARHGEF5, GLA, PSMF1, RASSF2, RBM5, PDPK1, FECH, ELMO3, ANK3, FBP1, ANK1, PARP1, TPGS2, LILRA6, CSNK1E, DELE1, SPINK5, COL16A1, NSUN5, CAPN3, ZP2, PRR14, ADGRA3, EIF2AK1, TSPAN14, SLC19A3, ZNF222, MYOC, ACD, RBM15B, COL5A1, FRMD4A, GGH, MAT2A, ING1, CLPTM1, KRT1, ZFP36L2, SF3B5, SRRM2, RAB5IF, PUM1, SUPT4H1, NDUFA2, OAZ3, B3GALT1, ZDHHC3, CD93, ARHGAP25, WRAP53, IFT54, ACR, CLK3, KNTC1, NUP210, SORBS1, NECAB3, POLD4, TOB1, MLANA, SLC50A1, SRRD, SDHA, DMTF1, VPS13D, WDR19, NOVA2, ACOX3, IL2RG, AQP4, SEC31B, SIAH2, PRRG4, GTF3C1, HTR7, ARHGEF12, SORBS2, ERMP1, SESN1, LSG1, CLEC1B, VTI1B, HNRNPDL, NUP205, FCHO1, NABP2, EXOSC4, IRF8, ETV1, PCTP, BMP2K, RAB3GAP1, ABHD6, NIPAL2, KLHL22, TPH1, STAT6, CRISP3, PRR16, IFI44L, CBY1, GGA3, HBQ1, PLAT, YOD1, LSP1, CCR7, REG1B, FFAR2, ZNF318, UBE4B, SCNM1, SLITRK5, RAB38, PSMD9, MATN2, COX5B, PCK2, SWAP70, PRDM12, ANXA6, SAP30L, INPP5D, GCDH, NLRP1, ABHD8, EWSR1, SYNRG, AADAC, TNFSF14, CD6, PRKDC, SURF1, BLVRB, FTSJ3, NUP50, RNF187, POLR2J, SEMA3C, SCAP, TAF1C, CRYBA4, RETSAT, PMS1, GBP1, DET1, CHD4, EXD3, HBEGF, EPHB6, JMJD1C, MCUR1, APOL6, PRPF6, RAG2, S100PBP, ATF7, RBM38, PABPN1, CAMK2G, INPP5B, TPST2, MYT1, CA3, TMEM100, PPP1R3C, SNX7, NEK3, ZIM2, MXRA7, ABCG2, HTRA1, ZFY, ZNF611, KRT6A, FADD, EIF3L, SLC17A5, KCNK12, CTSZ, FOXO1, NDUFB4, XPC, LTB, CXCL10, PRKCB, ARHGAP4, MEST, DGLUCY, GOT2, VRK3, MT1HL1, CYP2W1, SCO2, PTCH2, ADGRG1, BCL2L13, DNASE1L1, HPSE, AK4, NLGN4Y, ATP5MF, OS9, NUDT4, FCN3, JUP, DERL2, GMNN, SPN, TESC, LARP1, F2R, POGZ, PRDX3, TRAPPC12, GRP, ROGDI, TMOD1, DEF8, RPGR, SDHAF3, USP10, CYB5R1, EPN2, REXO4, KIF14, LSM1, COLEC10, PCDHB11, CIRBP, MED14, SRP54, GPX4, BCO1, MROH9, RING1, IRF4, ACTL7B, ZNF41, TSPAN4, MBL2, AKTIP, VPS35, CD27, ARHGEF28, DGCR6L, TUBAL3, MROH7, PRKAB1, FLRT3, ZNF236, TLE6, PER2, TCEAL2, NFYA, GYPA, VPS13C, ADARB2, RRP1B, FNBP4, TIMM10, EIF2B5, SFT2D2, MCCC1, PLPP3, PIK3C2B, HCK, SCMH1, IL16, C9orf40, ATP1B1, HPX, SPTSSA, RSAD2, FCMR, CPSF1, IL9R, SMG6, CORO1A, ITPKB, IQGAP1, ENDOD1, FLVCR2, DROSHA, MAP3K1, PRKAG2, PRKRIP1, SEMA5A, TNFRSF25, PTH1R, SERPINH1, GPRASP1, KANK2, GYPE, DESI1, TENT5C, RBM6, VPS35L, TNS1, NOS3, CHRNA6

Column: srep37099-s2.xls-Gain_and_Loss_genes-Gain_genes
Caption: Supplementary Sheet
Genes (489): BTG2, PPA2, RPL10L, DKKL1, INPPL1, DRICH1, PARP16, IL21R, ENO2, PIAS1, ATP8B2, PITPNM3, MYOZ3, PTPN18, EPPIN, KBTBD2, HLA-DMB, AMPD2, TBXA2R, HEBP1, RGCC, NSL1, RPS15A, NAA15, LIAS, MTUS1, ATIC, RBMS1, CBR3, FBLN2, CNPY2, TNPO1, RNF167, YPEL1, MYO6, EIF2S3, NSMCE4A, CD248, SIRT7, H6PD, ARHGDIA, NDUFB5, DBN1, PITX1, MRPL3, ATP5PB, NIPSNAP2, FADS2, NCAPD3, ZKSCAN1, CTBP2, ERO1A, NFX1, CTSD, VIPR1, PIN1, VAV2, CLP1, DDRGK1, LTBP3, DGKD, GPR137, TFB1M, MTERF4, TRAPPC8, PIK3C3, SYNE3, THAP7, ZDHHC18, TSPYL4, KLF5, NELFA, LRP1, GOLGA1, CDC42EP2, PFKFB2, TRIM16, RBM41, C1orf50, CST1, MRTFB, ADAMTSL4, ROBO1, APLNR, RBM28, ACAT2, MLN, CYP2F1, SIT1, PDK2, ALKBH4, POLR2I, MARCKSL1, UBTF, ARG1, ARHGEF7, ENPP2, TBCCD1, TP53, SMARCD2, UNKL, TESK1, CRELD1, NONO, ARPC5, MMS19, MCF2L, RPP30, ANP32A, NOC2L, SLCO3A1, MCL1, ERBB4, PTBP1, PLEKHO2, EYA3, LYRM2, NCSTN, MLPH, APOO, RAD51, TMEM160, EEF1G, PLAAT4, HAMP, EPHA1, DHX9, DDX3X, PAF1, ALDOA, PADI2, STMN3, ERCC5, ANAPC5, VPS37B, SNTB1, FBRS, SF3A1, ATF3, CTDSP1, TREML2, ABCC5, TBCA, H2BC15, NUDT2, DYNC1H1, ZNF134, DSG2, DENND5A, GTPBP2, ATP5PD, MAP3K7, SNU13, CHMP1B, SLC15A3, PARN, CEMIP2, GZMH, TMEM74B, GPN1, DNMT3B, TSG101, SLC23A2, MOAP1, SLC4A4, FAAP100, NDUFA1, NPIPB15, ANXA1, PPP6R1, DIAPH2, ARHGAP26, PYGL, ICOSLG, ADSL, SELENOW, EMSY, TRPC1, RGL1, ARL15, SNRPE, GPN3, NFAT5, JUNB, MSH6, TYW1, PAFAH2, TLR4, MCM4, COPA, RPS25, UQCRQ, ITGB1BP1, TMLHE, KCNF1, CUX2, TAF6L, S1PR4, DCLRE1C, ALOX15, SIGLEC5, WASL, JTB, COCH, CSDE1, FGFR2, TRAF4, ARFGEF1, NCBP3, ATP5MC3, LSM3, LSM14B, ASMTL, RAD23B, RAN, EIF2B2, MACROH2A1, TBC1D19, SERPINB9, UQCRC2, NUAK1, JRKL, SGTA, PDK1, BCAP29, ELOA, H2AC25, NDRG3, MRPL33, R3HCC1, MDFIC, PPP2R3C, CTNND1, URB2, LASP1, TOP1, SLC35E2B, SNRPD2, TBXAS1, ZNF384, WIPF1, MIA2, EZH1, CLEC2B, KLHDC10, PTGS1, PFKFB4, UFC1, MYO5C, DYSF, S100A9, BTN3A3, SLC35A2, PIGO, CD69, MIA, YIF1A, PPP2R5E, RNASE6, PACS1, SYCP2, CSNK1E, CRLF2, TMEM134, ALDH1L1, PSEN1, GATA2, APOBEC2, MYO1F, PRNP, MPHOSPH8, LIMA1, LMAN2, PRR14L, TOP2A, NME6, PECAM1, SSBP2, ZSWIM8, TMX1, TRIP4, GLRX2, RPL27A, AKAP9, TIMM9, RPS27A, FBP2, FNTB, CD244, SFN, QRICH1, GMIP, EPB42, TRIM62, DNAJB14, ARID3B, POLB, ZNF556, RIOX2, SLC26A2, SLC10A3, RAB4A, GPR132, DUSP8, ELOB, ALAS1, SLC25A31, POLR2A, YARS2, MAP3K7CL, LRP12, KLK6, RPL17, MAST3, RIPK1, SNTB2, NAV2, GRPEL1, HDAC5, FGFBP1, LTK, STX17, RLBP1, PLEKHA4, TP53BP2, SPAG11B, ZNF443, RAD51AP1, ADRA1D, PHIP, MAPKAPK2, HTR2A, POPDC3, STAP2, GPT, KRAS, GABBR1, ZMYM2, TOMM22, H2AZ1, SLC25A14, PFKL, EHBP1L1, HS2ST1, PTPN12, CASK, RAB4B, SPTA1, NUDT18, TUBD1, ACTG2, CTBP1, RIC3, GNA15, ABCA5, PHKG2, TLE3, RAC3, MAML1, UBL5, SELL, NR1H2, SLC2A6, CHFR, CD2AP, MYBBP1A, VAV3, ORC3, TREM1, RNF114, CRISPLD2, RASA3, LEPROTL1, GABRA5, PDP1, POLR3F, AHSA1, ASCC1, HSP90AA1, ARHGAP45, BEAN1, NGDN, HRH2, MTHFSD, BRAF, SMAD5, GPM6B, HLA-G, SLC25A16, BICRAL, HSPA2, CYP3A7, UFD1, SERPINA10, TACR2, PRIM1, SUPV3L1, EDA, GRK3, GSTZ1, MAB21L1, SLC39A8, HERC3, LRRC47, TMEM50B, SZRD1, ZNF133, YIPF6, AREL1, NUBP1, BCAS1, COQ6, MED31, MPP3, DNAJC11, MLF1, SSNA1, PNPLA2, TNS3, STRN, PRR13, ZNHIT6, DOK4, A1CF, RPL35A, DRG1, PLCXD1, NUDT15, CHRM2, TCEAL1, TMEM258, CINP, SETD1B, GPRIN2, CDK5R1, NDUFA5, SLC1A3, POFUT2, LRAT, LGALS13, VCPIP1, ARMC7, ITGAX, HSPE1, CSK, ZNF629, ALOX12B, CNOT8, TGOLN2, TMEM185B, ARNT, PSG11, LRRC59, GSN, FKRP, RMDN1, SEC14L1, ABCC10, CYC1, NME3, KLHL28, ATF6, NFKBIE, DERA, SH2B1, MPV17, ZNF654, NDUFB7, PPA1, DOP1B, ELAVL1, CDH19, LCMT1, GPR25, TRPC4AP, ASNSD1, FDX1, ZNF557, SFI1, DTX3, ACAT1, ABCC3, MKLN1, CD19, CLN6, GTPBP8, PSMA5, MAPK9, FSTL4

Column: srep37099-s2.xls-Gain_and_Loss_genes-Unnamed_1
Caption: Supplementary Sheet
Genes (487): HSPG2, NINJ1, VPS13A, CRYGC, PPP6R2, SRP14, MOSPD3, PSMB8, DLG4, PLEKHA1, GSR, RPL32, C1QBP, DDX31, TNFSF8, PRB1, AGER, SNN, FGR, SPAG7, NPIPB3, KRT83, RASSF7, ALDH3B2, UTP25, RTRAF, CWC25, SACK1E, IGFBP7, ITSN1, APLP2, TRIP10, RBM23, PSMD7, ACTN2, ELAC2, OPRPN, PCBD1, CYTH2, TUSC3, DIPK1A, MCTP2, ABCG1, MDH2, NF1, HTN1, AKT1, EFR3B, ATP5PO, EOLA1, IFITM3, LMTK1, PGAP1, TEAD3, DUSP9, ANTKMT, QTRT2, RASA2, SCGB1A1, STAT5B, NXT2, DIABLO, WASHC4, SPRY4, S100A12, ETS1, CD3G, KCNN4, LSM4, PHACTR1, MBD1, PMVK, TRIM8, RNF7, PITPNC1, PTP4A2, BCOR, DMAC2L, RPS6KA5, RPLP1, KIF13A, EDN3, RPL34, GLE1, WAS, GTF2B, IL27RA, AGO4, RANBP3, CASP3, BLVRA, CEP350, DCLRE1A, CTR9, FYB1, WDTC1, FDPS, ELMO1, HTT, ZBTB35, DDX10, SP1, NT5DC3, DYRK4, SNX6, SNX19, CYP27A1, SMG8, LMF2, LONRF3, USP9X, COX7C, BZW2, ZNF43, XDH, CEP57, AAMDC, BCL2A1, SRSF9, IL10RB, H2AP, PIGP, SAFB, ZMYND8, KIN, TCOF1, TMEM243, SYK, TP53I3, KRT23, HACD3, INTS7, GLRX, TPT1, MUC3A, TLN1, NDUFS4, ARRB2, TRIM45, NAA16, NDST1, DVL2, SPG11, CYLC1, ACOX1, TRIM26, ADPGK, IL4R, AMZ2, ANKRD36, UFL1, USP14, EPHX2, HBP1, PIEZO1, REL, TNNI1, HELLS, PTPN11, RNH1, TBP, SIRT6, RIDA, PAGE1, CCL5, NXT1, MZT2B, ADCY1, LAIR2, UBN1, ACAD8, RAB2A, CCR1, PUS7L, SNX16, YTHDF3, ATMIN, PGP, SREK1IP1, H3-3A, DNASE2, PDE6D, FBXL5, CDA, PSMC6, APOC3, PSMD14, CUTC, MKNK2, FOXF1, EIF3M, TRIM38, DEGS1, EML4, GJD2, ITPR1, RAB36, VEGFA, CXCL8, DDR1, PLAU, MET, AP5Z1, TAF15, SDC4, MANEA, ZWILCH, PRICKLE3, INTS12, P2RY14, DTX4, GNG11, RGS1, SH2B2, NPC1, TSPAN5, MINDY2, NMT1, KLRD1, PTPRU, MYG1, PDGFD, DOCK5, LAMB2, HDAC4, TBC1D9, COG2, VSIG4, CARD10, GGPS1, TRIM10, YPEL5, SYNM, ANXA10, HIPK2, GPALPP1, EREG, YWHAH, ZBTB38, STMN2, PADI4, RERE, TMEM212, TNS2, HPRT1, NXPH4, GALNT6, PARM1, GLCE, DIXDC1, WDR46, SPP2, GFI1B, SYNDIG1, SS18, STK10, FUT3, KIF3C, HGH1, ST3GAL1, TXN, ACTN1, RPL37A, TAAR2, ATP6V1B1, SZT2, MAP3K12, HSPA6, RIPK2, NPAS2, VCL, URGCP, MRPS18A, HTR1A, ADPRM, PRMT2, TNK2, DBT, ANGEL1, ELMO2, ZNF148, MAPRE1, SUZ12, DNAJA1, LRP8, SLC10A1, CTDSP2, DSN1, RBMX, KLHL26, PDPN, FAM169A, HAS1, LPCAT4, LMO3, ELAVL2, STXBP2, TYK2, ORC4, OGFOD2, HLA-DMA, CDK5RAP2, GSS, SBNO2, POU2F2, NT5C2, OR7A10, BID, EMC9, CASP9, PIBF1, PRDM11, PCID2, FERRY3, RCE1, SCUBE3, SEMA4D, PRUNE1, RHOBTB3, ST3GAL4, CLN8, DNAJB9, GYPB, GPR171, IL11RA, WDR3, TMF1, BTNL8, SNRNP27, SLC16A3, MLF2, C1GALT1, ZBED8, PDCD2, TLR2, PAIP1, PPM1G, ADGRG3, ADCY8, MRPS35, RSL1D1, VPS52, FOXJ3, GNG12, BASP1, DDX21, ZC3H7A, LGALS1, SNAI2, THAP11, CAPN2, MARK4, RBBP5, NCF2, XCL1, EPHA7, PPIE, DENND2B, PRPF8, VPS37C, ATP1B3, B3GAT1, ATG13, PSMD10, ATP6AP2, FCAR, NIT2, PLOD2, CHMP2B, INTS5, HNRNPUL1, MKKS, IVNS1ABP, ZNF816, CYREN, ZBP1, PRR3, GRWD1, ABCB7, RBFOX2, PPARG, NRAS, ZZEF1, ZNF175, DNAJB5, MLLT3, FAHD2A, CRY2, SPAG8, ZNF24, STK4, RHBDF2, CFL1, CARTPT, ATP5F1D, PLCG1, KHSRP, NELFB, MAP3K9, TRPC6, PFN1, PEF1, PRORP, TRMT1, ABHD10, DAO, TMEM106C, ARL6IP5, PLXNA3, PEX3, TNKS, CFAP74, C1orf216, NIP7, POLR1D, PANX1, SNX29, ABR, CXCL3, TARBP1, TUBB6, N4BP1, ANAPC1, LEF1, PDCD4, KIAA0930, FAT4, ACTA1, PARP6, MRPS10, GPS1, NDUFAF5, EP300, MYL3, DSTYK, USP47, CSNK2A1, JMJD7, PLD3, H4C13, DNAJC1, RPL37, DDX6, RAB3B, HK2, ANP32B, IQCE, PLK1, PLXND1, SH2D3C, LRRC8D, SEC24A, UBE2G2, MYO1E, GAPVD1, TM7SF3, CSPP1, RNASEH1, TCEAL4, ABCF3, SYCE1L, NOD2, MRPL13, NTN3, ZMYND11, CCNJL, GLIPR1, GCC1, CBARP, ESF1, NDUFA3, UQCRB, FGF14, PHKA1, GLRA2, MX2, FGB, ZNF154, C1QB, IL7R, CCSER2, GALNT14, PSMA7, SIGLEC7, MRPL57, CERS2, FOXL1

Column: srep37099-s2.xls-Gain_and_Loss_genes-Unnamed_2
Caption: Supplementary Sheet
Genes (486): PLEKHS1, PI4KA, OR10C1, AZI2, FBXO42, TRIM33, TSPO2, RNPEP, TRIM48, ACSL6, RAB31, MAF, ARPC1A, CLEC4A, NCBP2, H3C12, TMEM11, STS, PDZD2, HTR3A, ATG7, HSDL2, SMARCD1, DIO1, PRSS53, SYNC, PSMC1, OR10H1, DPF2, UQCR11, NCOA1, RBM48, MVP, ARL1, SDHC, AHR, TUBB2A, ANG, HNRNPA3, PLAAT3, BRF2, SIK3, GPX7, ACHE, SUMO4, DENND4B, ADGRL1, ASCL3, ATRX, BACH2, MPP2, ZNF273, ELF2, NRF1, WDR70, EHMT2, PSMB1, TXNDC9, IFT38, MORC4, CALCOCO1, MN1, APOBR, OSBPL10, OAZ2, CDK14, SLC22A3, FKBP3, NUP188, ADGRE1, CMAS, CCT3, HOOK1, ARF1, TUBGCP4, CPT2, ZFX, RNF19A, INPP4B, DUSP12, PDE4A, GUCY1A1, TMEM260, SF3B3, CRTAP, ALDOC, METAP2, ERF, FKBP10, IDH2, GMEB2, ATP6V1C1, MED13, CHN1, SSUH2, COPS6, GNAT2, CUL5, HSD17B10, RTL8C, PPIL2, MRPL9, FGF1, SH2D1A, BAIAP2, MKNK1, ACTG1, ST13, SCAI, RPL36AL, H3C6, TRAPPC14, RIC8B, BCAM, SARS2, TRAM1, NR3C1, RRBP1, APOA1, CNIH3, TMED3, ARAP3, TOMM20, MTHFD1, FMNL1, PRDX2, CHMP3, ATP1B4, HIF1A, NEDD4, RPP40, SRCAP, NPTN, GAREM1, HIPK1, CSRP1, GIP, MTDH, NAV3, PEX11B, CCL8, RMND1, TMEM39B, LTB4R2, RPL39, POLE, THOC7, SND1, RBPJL, ANAPC10, CD8A, PLEKHM2, VASH1, SEC22A, SYNJ1, PRDX1, FAM53C, OSER1, BST2, TUBB, BPTF, CNOT2, MRPL24, LSM7, RENBP, MRM3, ERLIN1, OPHN1, ZBTB32, SPINT1, HUWE1, DERL1, RPL5, CRYBG3, PHF2, DAPK2, PHKA2, FAH, TAB1, ABCA2, TBC1D16, RPLP0, CSF1, B4GALT1, VDAC1, SMYD5, PNLIPRP2, PLOD3, COIL, BRD9, RPL26L1, OGDH, ZNF224, PDCD5, TOP3B, LSM12, IZUMO4, TIMP3, YEATS2, KCNJ2, USP22, CNIH1, SERPINI2, ZDHHC7, KANSL3, DCTN4, USP5, RAF1, MECP2, CALCOCO2, LTBP2, CD226, MDN1, TAF1D, COA3, NOSIP, PWP1, FAU, NOP10, DHRS7B, RANGRF, C8orf33, HOXD12, ARHGEF11, KMT2A, PCBP2, DENND3, PRR7, CDH20, SIPA1L3, ZNF160, PSMG1, MRPS11, ST8SIA1, STAG2, TRIM3, SLC22A8, CIZ1, PIP5K1C, TIGAR, DGUOK, ARHGEF4, C11orf68, OVOL1, BMP6, MPZL2, TEX30, TLE2, TRA2A, LEPROT, CAPN1, CBX2, PRCC, HERC6, UTP6, CTNNA1, TRAPPC9, RBM8A, FOXA2, HOXA10, RNF40, SOD1, BCAN, LARS2, MYH3, CALM2, SLC35B1, DCTN1, TXNRD3, LMAN1, PSG1, ABTB2, PRRC2C, C3orf52, ARL5A, ZNF428, STIM1, RIPOR1, WDR26, RPL10A, MAZ, SETD3, SPATA2L, ARHGAP15, NDUFC1, PDHA1, SFRP5, PEX10, PGPEP1, LYRM1, AMMECR1, TAF4, CCT2, GON4L, SFSWAP, LRP5, ELP4, COG7, VWF, RARRES1, KCNJ5, KRT14, NACA2, RPS29, FBXL6, NELFCD, ENAH, FGF8, BTD, TERF1, APOH, SMARCA4, ZNF142, GIPR, SMAD3, FAM13A, FBXW11, PHF20L1, CLIC1, SNRPC, AARS1, PTPN6, FAABTP, FKBP2, PSMB7, HADHB, SLC46A3, DEFB4A, SIRT3, SLC9D1, ATP2A3, RPAP2, ESD, RTN1, EIF2D, RHOT2, RNF44, ORAI2, RANBP9, PPDPF, FPR2, TLE5, MUC16, NDUFS6, SHMT1, KLRF1, TNIK, SH3BGRL3, IFT46, DECR2, MTX1, TMA7, JAK3, SERPINB8, FAM168A, UEVLD, GLB1, DUSP3, RBM19, EIF2S1, TIMM22, PACS2, IREB2, OR52A1, C2CD3, DGKZ, NFU1, PIAS3, MARK1, MRPL39, ADORA2B, LRCH4, GTF3C3, NCOA3, MYOF, LMO7, MPG, FLAD1, RTN3, GABRA6, ATP6V0B, EAF2, ASPSCR1, BANP, EPS8L2, KATNB1, CASP10, UCP2, PRKCD, SRSF1, TARS1, ELP3, CC2D1A, CCNH, CERK, CTSA, ECE1, TTN, NEDD8, SENP3, RCVRN, CCL23, EIF3J, LILRA1, RTCA, RPL35, RCL1, ACP1, TOP3A, LPXN, PTPN9, CHMP4A, FAT2, CCDC88A, DDX50, ZNF467, LILRA2, EIF2AK2, EBP, LRRC42, R3HCC1L, ADNP2, BRD3OS, POF1B, YY1, MGRN1, RTF1, TFDP2, MR1, ACLY, PSMD1, ITGBL1, CLC, TMEM222, RNF4, TP53BP1, COPZ1, SP100, WDCP, POMGNT1, CBFB, DBI, GRK2, THY1, HYI, MED15, FOXD3, AP1S2, WDR45B, MAD2L1, BAIAP3, RAB5B, SAMD4B, KRT10, RACGAP1, ADPRH, BNIP1, ARID4A, PPP1R37, ELOVL5, TNNC2, ARFGAP2, CEBPG, HPD, NEFL, BST1, RNF141, YME1L1, UBFD1, CZIB, NEDD9, AATF, PPP1R3D, FBL, SERPINA1, IGF2R, KLHL20, MYL12B, MDK, IARS2, PRPF4, DNAJC17, TTC33, MUS81, MRPL4, RPL4
